Gene lists read by software from the paper's tables and supplementary files (Rummagene). Names were converted to human gene symbols, whatever the organism studied; row order is not kept.

Genes (39): ADAMTS10, ADAMTSL2, AHNAK2, APBA2, ARC, ATP1B2, B4GALNT4, BCAM, CALB2, CILP, CLU, COL16A1, COL6A1, COL8A2, CPNE7, DIRAS2, DTNA, GRHL2, GRIK3, MACC1, MPPED1, MUC16, NPTX1, OLFM2, PCP4L1, PDE4A, PDE6A, PTGS2, QPRT, SEPTIN14, SLC6A1, SLC8A2, SSC5D, ST6GALNAC5, STUM, SV2B, THBD, TMEM132C, TMEM184A
Column: DataSheet_1.docx-0-Gene_symbol; DataSheet_1.docx-1-Gene_symbol; DataSheet_1.docx-2-Gene_symbol
Caption: (v3.16.1) packages, from the Bioconductor project. All scripts used in the study are in **Supplementary Material 1**  Click here for additional data file

Genes (80): AKAP12, ANLN, ANXA1, ANXA11, AURKB, BCAT1, BGN, BMPR1B, BRCC3, CAMK1, CARD16, CAV1, CCDC88A, CCNB1, CCND1, CDK8, CDKL5, CDKN2A, CENPE, CHMP4C, CHMP5, CHTF18, CLOCK, COBL, COL18A1, DBF4, DBN1, DCLK1, DCN, DHCR24, EEF1A1, EME1, EPHA7, FAS, FHL1, FMN2, GBP1, GBP2, GHRL, GHSR, GPNMB, IFITM1, IGF1R, IGF2, IGFBP4, IGFBP6, IRF6, JUN, KCNA5, KRT8, LGMN, LRRCC1, NUPR1, PPM1A, PRKACB, PRKAR1A, PRPF19, PTGS2, PTPN3, PTPRJ, PTTG1, QPRT, RACGAP1, SEMA6D, SEPTIN14, SESN1, SLC44A4, SLIT3, SMAD3, SORBS2, STK35, TCF7L2, THAP5, TIMP2, TUBB2B, TUBB4A, UBE2L3, WBP2NL, WFDC1, ZFYVE16
Column: DataSheet_1.docx-4-DEGs_related_to_cell_cycle_proliferation_and_apoptosis_signalling_pathways
Caption: (v3.16.1) packages, from the Bioconductor project. All scripts used in the study are in **Supplementary Material 1**  Click here for additional data file

Paper: PMC7928352
